Paper: PMC5390997
Source: Rummagene, which extracts columns of genes from supplementary tables. Genes are given as human symbols even where the study used another organism, and not in the table's order.

Column: pone.0175248.s007.xlsx-brain-Target; pone.0175248.s007.xlsx-liver-Target; pone.0175248.s007.xlsx-heart-Target
Caption: HdhQ mice mRNA analysis.Raw values of the qPCR experiments are provided including expression analysis of mitochondrial targets.(XLSX)  Click here for additional data file
Genes (5): HPRT1, NRF1, SOD2, TFAM, UCP2
